Paper: PMC11534185
Gene lists read by software from the paper's tables and supplementary files (Rummagene). Names were converted to human gene symbols, whatever the organism studied; row order is not kept.

Column: mmc6.docx-3-Name
Genes (6): ENO1, GAPDH, GCK, LDHA, PFKP, PKM
